Source: Rummagene, which extracts columns of genes from supplementary tables. Genes are given as human symbols even where the study used another organism, and not in the table's order.

Genes (10): CYP1A2, CYP26A1, CYP2C19, CYP2C8, CYP2C9, CYP2D6, CYP2E1, CYP3A4, CYP3A5, CYP4F12
Column: v1.xml-Table_1-CYP_isoform

Paper: PMC3068220
